Paper: PMC9203280
Gene lists read by software from the paper's tables and supplementary files (Rummagene). Names were converted to human gene symbols, whatever the organism studied; row order is not kept.

Column: 41556_2022_913_MOESM4_ESM.xlsx-Supp_Table_2-Unnamed_15
Caption: Using splice junctions specifically located within 3′ UTRs (Fig. **1**)  Supplementary Table 1. General statistics of the 3USPs and c3USPs identified from the TCGA and GTEx datasets. Supplementary Table 2. Significantly dysregulated cUSPs across ten cancer types. Related to Fig. 1g. Supplementary Table 3. Prognosis-associated c3USPs across ten cancer types. Related to Fig. 1i. Supplementary Table 4. Number of tumour samples with over-spliced c3USPs across ten cancer types. Related to Fig. 2b. Supplementary Table 5. General sequencing statistics of the four paired in-house HCC samples. Supplementary Table 6. BLAST results of the CTNNB1 3′ FL and 3′ SP-targeting siRNA sequence. Related to Fig. 5. Supplementary Table 7. Putative RBP binding sites at the terminal exon of CTNNB1. Related to Fig. 6. Supplementary Table 8. Reagents (antibodies, siRNAs, ASOs and CRISPR–Cas9 system). Related to Methods section ‘Reagents’. Supplementary Table 9. PCR primers used for the cloning of psiCHECK-2 and pcDNA3.1 plasmids. Related to Methods section ‘Plasmids and mutagenesis’. Supplementary Table 10. Primers used for PCR and qPCR experiments. Related to Methods section ‘RNA extraction and RT–qPCR’. Supplementary Table 11. RNA–FISH reagents (ACD). Related to Methods section ‘RNA fluorescence in situ hybridization’
Genes (443): ECI1, ZNF90, PNOC, ARMCX4, COX11, MAPK1, CLXN, CREB1, RBPMS2, KHDRBS3, MCRIP1, YLPM1, YIPF1, SUGP2, FUBP1, MESD, YBX2, TKT, TAF1D, CSNK2A2, NUDT22, DCAF7, RPS20, CIITA, D2HGDH, COA1, RBPMS, SARNP, CD36, POMZP3, PSPC1, COL17A1, RTL5, SLC33A1, RNF215, ZNF154, VAMP4, CDKL2, HNRNPA1, PSME4, ZNF235, RBM3, CEBPZOS, SUCLA2, TOM1L1, H3C6, STAMBP, PSMD11, HNRNPA3, CAPN13, CLTA, AHDC1, PARG, HLA-DQA2, CABYR, DUSP18, CD80, KRTCAP3, CERT1, ENGASE, YTHDC2, TMEM128, FHIP2B, BRD9, CLNS1A, WFDC1, MLF2, TCF3, CSNK1E, POGK, MSI2, CP, PLEKHG3, FAM120B, TATDN2, ANKRD50, CDK12, NFAT5, ZDHHC24, SERINC5, HRAS, LLGL1, STX3, SELENOV, TCF25, CXCL16, CPT1B, DBNL, NPTN, NRG4, STRBP, PRRT3, YBX3, MOSMO, TPST1, L2HGDH, PARP16, RELL1, NIPSNAP3B, THAP6, CD163L1, ID2, PPIH, IRX2, SRSF2, CELF2, FAM219B, CHST12, N4BP2, BBS2, FBXO44, LACC1, CDC42SE2, SLC23A1, HNRNPDL, PLCB3, PLCE1, PFKL, CUEDC1, STARD5, TRNP1, JPH2, SLC17A1, FYCO1, ATP6V1D, VIP, DAB2, SETD4, MPZL2, CASP5, ZDHHC6, TRABD2B, IGSF8, MLH3, LRATD2, BAZ1B, BTN3A2, OXNAD1, CAST, CRY1, DDHD2, TNPO1, IRS1, SLC30A7, PPFIA3, CASC3, ZSCAN12, PHF6, RPL7L1, SFPQ, DTNA, SOCS7, ATG9B, SLC9D1, SLC11A2, BRD10, GCAT, THOC2, HELLS, PACRGL, NABP1, GPALPP1, CD101, HUS1, CALU, GLYCTK, C19orf44, PRKX, RPL37, ANKRD36C, CELF1, H4C8, CACTIN, ZNF587, MRFAP1L1, IL17REL, MTURN, ARHGAP11B, NEK5, NUP88, PCID2, HMG20A, LCN2, SNAPC3, ZCCHC2, NAP1L1, FAAP20, PGS1, FHIT, POLR2J2, DET1, C21orf58, RBMS1, ELK4, SH2D2A, ZSWIM7, RIC3, MEIS3, SKAP2, VRK3, CDC16, TBC1D20, RALY, ITGBL1, GBP4, CSF1, TMEM258, PI16, TGFBR3L, PROM1, EARS2, HNRNPU, DHX8, SUPT3H, BLZF1, NIT2, ATXN3, EMG1, PTDSS2, PPP1R3E, RBMS2, DDI2, MED28, MVD, PTPRO, ATP11A, CIRBP, ZWINT, RAB40B, MPHOSPH9, KCNN4, ATP6V1B2, SFTPB, GLYR1, ARHGEF18, TSC22D1, DGAT1, TPT1, COX6C, SLC9A7, USP20, SHROOM4, ARV1, APOBEC2, NAIF1, DDX43, SIK3, SAXO4, AGO4, HEBP2, RBM19, H2AX, COX17, TCF12, PTPN6, JPH1, TAF1A, SIRPB1, RPS28, TMEM41A, SRSF8, GLRX3, RABGAP1L, TMEM41B, CDCA3, ZNF765, ZMIZ2, GUCY2D, ANKRD30A, ENOSF1, GAK, LMBR1, HNRNPD, COQ7, SELENOW, QTGAL, RPS3, SEC23IP, SRSF10, FAM177A1, C6orf141, AOPEP, SNED1, GNB1, IGF1R, TMEM14B, HLTF, ARVCF, TM2D1, NAA60, AR, SS18L1, AHCY, UNKL, TWIST1, LTO1, RBM45, TDRD3, PHLDA1, RIF1, ZNF550, ATP5F1D, DCAF1, RNF149, CHID1, GLRX, HMGN1, USP36, PGP, OTUD5, GLMP, HNRNPA2B1, ACTMAP, TBC1D16, SKAP1, CHEK1, FOXO3, ITFG2, PLA2R1, HEMK2, DEXI, SELP, SMARCA1, KPNA5, CEP350, CENPO, MAGED2, CLTCL1, FAN1, CAMK2G, TTF2, ECHDC2, ZNF44, BCKDHB, DELE1, NRGN, TRNT1, TTC21B, TMEM67, HLA-DPA1, ZNF250, CLYBL, INO80E, ARC, EIF3B, NPRL3, DZIP3, CEACAM5, SHARPIN, ZNF783, TMEM120B, ASPHD1, CA8, PTPRE, NDUFB2, DUSP28, PRKCSH, PKP1, NDFIP2, THUMPD1, CINP, SMIM8, SH2D6, GALK1, TUSC3, RHCG, CHAD, CELF4, RBM4B, MBD6, MYL6, RNPC3, SLC17A3, TBC1D7, USP39, DMKN, PTH2R, EXOC2, ID4, H2BC5, APOO, WDR4, XKR6, MORN3, MMP24OS, TMEM219, PTCD2, ZHX2, METTL21A, FBXO34, PTS, TMEM50B, ARHGEF39, SH3RF2, NBPF3, TOMM6, HMGCS2, STRN4, RBM26, SELENOS, NAAA, PHYKPL, LRRC14, PI3, HPS4, ACTR3C, DPYS, TMEM234, ATP5F1E, PRP4K, TGFBRAP1, CCDC88A, JMY, RIMKLB, CSNK1A1, PRSS23, ZNF263, C1QTNF6, SOD2, PROM2, JUP, LRRC32, BTC, OSGEPL1, ZNF721, PAK6, PTOV1, GBP2, WDR55, ITGB3BP, TPST2, NLRP1, PODN, MFSD12, ADAMTS9, CTNNB1, ID3, DEPDC4, H2AC6, PDK1, SREBF1, ULK2, MTFR1

Column: 41556_2022_913_MOESM6_ESM.xlsx-Fig_2d-Fig_2d_List_of_oncogenes_and_tumor_suppressors_used_in_this_study
Genes (883): SSX2, NF2, TRAF6, TNF, ETV4, EHMT2, SND1, PGBD5, PTEN, AGXT, XBP1, ARTN, FUS, DHX9, TBK1, PLXNB1, PIK3CD, RHOC, CYSLTR2, WWP1, CTBP2, SRF, RNF43, IRS1, VAV1, SOX12, GNB1, EML4, MYD88, ADRM1, CTLA4, IL10, ZBTB7A, ERVW-1, DDR2, EIF4E, EPHA2, HSP90AA1, LMCD1, ATAD2, KDM6B, PDLIM7, OCM, ETV1, FYN, NOTCH4, BCL11A, CDH5, SFTPC, PATZ1, STK11, NCSTN, TAL1, SACK1D, BRAF, CALCA, MNX1, FGF4, MCTS1, CT45A1, MYCN, YWHAZ, PRAM1, TP63, HMGA2, MAF, ECT2, FIP1L1, TOP3A, MCL1, ETV6, H2AC17, THRA, ABL1, CCDC6, SALL4, IL3, RSF1, MARK2, PDGFRB, ZNF667, PTGDR, MAP3K13, PIM3, CARD11, SPRY4, CYP24A1, TRIB1, DCUN1D1, RHOH, LIN28B, NSD3, RRM1, RBMS3, JUNB, BCL3, MIEN1, RAB3A, CLK2, IL7R, MAPK14, GPR87, NUCLEOLIN, TNFRSF10B, SPDEF, PAX8, KIF5B, MSI1, HNRNPA1, ETS1, HGF, TSPAN1, DEPTOR, SMAD4, CDK1, FGFR4, CYP26A1, HDAC6, USP22, ERBB2, CYP19A1, NUF2, IST1, GFI1B, EMSY, FOXF2, NTRK1, GOLPH3, UBE2S, FLT3, ZIC1, ZNF217, LEP, HMMR, EIF4A2, TRPM3, ERG, ID3, MEN1, RAB1A, NCOA3, GSK3B, MYBL2, DEPDC1, SYK, S100P, SATB1, NRAS, MTDH, NEDD9, WTAP, NADK, EPHA7, ARHGEF28, GNA12, OIP5, MGAM, ETS2, PLAG1, HDAC4, ANXA2, BOP1, KNL1, KDM5B, RUNX1, CDH12, NCOA4, SIRT2, EGR2, FOXK2, TRIM25, FOXF1, MYBL1, LTB, WWOX, CTBP1, CLU, IKZF3, PTP4A3, CCNE2, TYRO3, TARDBP, ARHGAP35, NT5C1A, PADI2, IDH1, SEMA6D, SERPIND1, COX8A, NFATC1, PWWP3A, PTTG1IP, NKX2-2, NT5C2, RINT1, PRSS27, MELK, KRAS, FTO, LYL1, COPS6, TNK2, PAX3, SMARCA5, ZBTB33, CALR, SOX18, MET, CCK, NFIB, RHEB, XIAP, SPRY2, SPHK1, GOLM1, F2R, SQLE, PPARG, E2F5, DES, CD274, CCND3, KDM2A, EEF1A2, CRKL, LOX, H2AZ1, LIMK2, TNFAIP3, PML, MAP2K1, GLI3, ADA, TAL2, SFN, AKT3, PDGFA, CBLB, TTN, TRIM24, ACTL6A, MSI2, ZIC2, INS, SS18, INSR, TRIM14, SMARCE1, RRAS2, LMO4, PDLIM5, KDM4C, NUP214, AKT2, NPM1, KDM5C, S100B, CSF1R, AKT1, MEF2D, PIM1, FABP3, RAB25, JAK2, VAV2, TCF7L2, KCNH1, INHBA, E2F1, CD79A, SOX5, SGK1, MECP2, TFAP2C, PIN1, CDK16, SMYD2, PHGDH, CD4, RNF6, NKX2-5, ALDOA, VAV3, MRPL58, AURKC, ELF4, EIF3E, JARID2, INPP4B, VEGFA, ZNF703, AURKA, NRG1, NUAK1, AURKB, GATA2, HIF1A, FGF3, MUC1, ADGRF1, HDGF, PDCD1LG2, LCK, CEP55, FHIT, TRIP13, NUTM1, SIRT7, PRL, TSHR, GPC3, TP53INP2, MLLT11, TERT, LRP6, SOX11, SOX4, NTN1, FBXW7, VHL, SFRP2, AR, LYN, NOTCH1, PLK1, ERBB3, EZH2, DOT1L, UHRF1, TFF1, ATF3, FUT1, SETDB1, SLC12A5, NOTCH2, SNCG, MAPK1, EGFL7, NOB1, NGF, SF3B1, ERBB4, PRKACA, BRF2, SOCS1, TFG, NR4A3, NAMPT, CDH1, ISX, IRF4, PIGU, RUNX2, ALK, MUC16, SPIB, STAT6, ZBTB20, RB1, MAPT, WNT10A, CCNE1, PIK3CG, SKP2, TTBK2, MEF2B, ROCK1, AMACR, SRSF1, PDS5B, CHUK, SPOP, THBS2, CCND2, CD28, DLGAP5, OGT, KDM5A, YEATS4, EGFR, YAP1, CCN1, TC2N, RPTOR, CXCR4, ETV5, JUN, TNS4, URI1, GOPC, ZEB1, FGF9, MSX1, KDM1A, DYRK1B, SRC, PTP4A2, SMO, FEZF1, MAP2K4, RRAGC, PTPN1, HOXA1, NKAP, PDGFB, MN1, TCL1A, STAT3, MECOM, NPY, TRA, CDH2, PTCH1, FOXP1, IRS2, ADAM9, CDC20, BCAN, HRAS, ERAS, TRB, KDM8, CNOT1, STAT5A, NUP98, PRKN, CEACAM6, TRIM8, BANF1, SPI1, HK2, RIPK1, RGR, NR4A1, NDRG4, RBL2, RPS6KA4, ZNF322, RUNX3, CIP2A, ESR2, ZFX, PNP, MDM4, PPM1D, ZYG11A, KLF8, TPD52, USP4, CSF2, TTF1, CDH3, FURIN, CBX7, NCOA2, BCL9, SERPINB3, FOXR2, SOS1, ACVR1, BRCA1, WNT5A, PLCG1, ROR1, DTL, CDKN3, PPRC1, ZEB2, POU3F2, USP15, FGF8, PLOD3, GNAS, FGFR1, AXL, PRDM14, MPL, RHOA, NOTCH3, LHPP, HNRNPA2B1, USP8, CXCL2, RICTOR, CCN2, MCF2, ASPN, CDKN1B, USP6, DNMT3A, WNT7A, DEFB1, FOXQ1, GATA3, ID1, TRPS1, PAX2, EN2, GLI1, MAP2K2, PTPN11, ANXA1, SHOC2, ATF1, PARK7, STAT5B, TFE3, EWSR1, SOCS2, GDF15, IRF8, PBX1, GTF2I, LPA, GFAP, CSF1, GNMT, MAPK3, CD300A, NOS3, BIRC5, SPHK2, GRB7, SLC3A2, RAC2, TYK2, GNAQ, RRBP1, MTSS1, ELK4, TP53I3, TLX3, FRS2, SCG5, BCL2L2, RPS6KB2, S100A8, MLLT3, IL2RG, RET, PTK6, CNTNAP1, SMURF1, PLAGL2, FLII, CASR, WDR54, TDP2, CDK8, COP1, FGFR3, PSMA6, LMO2, PARP1, MDM2, AMOTL1, FGF5, LEPR, TRG, FNDC3B, G6PD, BRD4, CREB1, RAF1, BTK, CDK20, SGK3, KMT2A, TRIB2, CDH17, PPP1R13L, TES, FLT4, SIX1, PXN, TRIM29, MYCL, PLCG2, ATM, CNTF, TLX1, MAPK8, RIT1, UBE2C, AFF1, CLOCK, NR2E1, GJA1, PTBP1, WDR5, ASCL1, MTOR, CHEK1, BMP7, CCN3, CDC42, MAFA, LAMTOR5, GKN1, TUSC3, MCAM, PSMD10, PPP1R1B, TLE1, ICOSLG, CD79B, PRMT1, TLCD3A, NOS2, CDC5L, HOXA13, PCNA, SQSTM1, ABCG1, MAP3K8, SEPTIN9, ARNT, PRR11, TKTL1, HMGA1, PBK, CDKN1A, DNMT1, HDAC1, SET, SRSF5, DDX3X, MLLT10, RIOX2, LETMD1, KDM3A, PTOV1, MST1R, SOX9, GAB2, TRIM65, TACSTD2, CRLF2, EIF5A2, ESR1, AHR, WWTR1, MAFB, BCL2A1, FLT1, TCF3, GREM1, CBL, FOXA1, MYC, CCNB3, ARAF, MITF, CSF3R, NACC1, EZH1, TET1, RARA, CUL4A, RBM15, BAALC, CHI3L1, DEK, RUNX1T1, PLCE1, KDR, TMEM158, GRM1, TP53, TBX3, IDH2, THEM4, BCL2, FOXL2, ALKBH5, KIF14, HSF1, RAC1, CDK6, ATXN7, EGR1, MAP2K7, KIF4A, DAPK1, ELF3, PIK3CA, YES1, WNT1, WT1, EYA2, USP7, RELA, WNT10B, MUC4, KLF4, KIT, XPO1, TNFSF11, ANTXR2, HNF1A, KIF20A, MEIS1, YBX1, RAB22A, UBE2T, CDK2, ID2, GFI1, SHH, PTGS2, TFF3, RAB35, ROS1, BIRC2, LRP5, LMO3, ID4, TGFBI, CD24, MIF, PAK5, CHD1L, CCN4, MAD2L2, NFE2L2, LSM1, BZW2, PTTG1, SEPTIN7, IL6, CXCL1, TRD, YY1, NSD1, RRAS, FOSL1, NTRK2, DDIT3, SETBP1, PELP1, WBP2, FHL2, HMGB3, NIT2, APLNR, TNFRSF8, EMP2, RELB, TARBP2, NHLH2, TMPO, RRM2, CTNNB1, CAV1, AGO1, U2AF1, MACC1, BCL2L1, TRIM59, KDM6A, KCNK9, DCD, NSD2, LMO1, PDCD1, MAP2K5, DNAH8, CARM1, CTCF, SETD1A, MALT1, PRMT5, MGMT, GAB1, GNA13, TCL1B, NFE2, NR2F2, KAT6A, APC, JAK1, FGFR2, GRP, RAD9A, GNA11, FOXC1, SRSF3, PDX1, H1-4, PREX1, UBR5, GLIS2, TMPRSS2, REL, SIRT6, PSAT1, TRIM27, IGF1R, JAK3, FOXP3, VASP, GTPBP4, KLF5, BCL6, GLS, MYB, FLI1, GSE1, ZUP1, PAX5, H3-3A, FOXM1, FGF19, CCNB2, EPOR, HDAC7, NKX2-8, RAB27B, PDGFRA, OTX2, CDX2, TWIST1, NKX2-1, MCM7, PRKCI, SIRT1, TBX2, COPS3, ABL2, IKZF1, KSR2, IGFBP2, WHR1, ARID3B, TPT1, PRC1, KIF18B, SOX2, MEF2C, NRARP, PDCD4, FASN, KITLG, PAK4, PIK3CB, TREH, PAK1, CDKN2A, MAP3K14, GOLPH3L, PITX2, TRIM11, PI3, MED12, IGF2, EGF, TREM2, TRADD, HOXA9, FOS, TFCP2, CCND1, IKBKE, PGR, CDK4, SMYD3, UCHL1, ZBTB16, RAB23, E2F3, TET2, PRRT2, IGF1, HOXB13, NFKB1, HOXD9, KPNA2, NTRK3, NF1, CPEB4, BCR, NUMB, KDM2B

Column: 41556_2022_913_MOESM6_ESM.xlsx-Fig_2d-Unnamed_1
Genes (875): PER1, RAP1GAP, LIFR, CCAR2, IQGAP2, NBPF1, STARD13, LZTR1, CDKN2B, DNAJA3, TRPM1, BLCAP, GJB5, PDS5B, LGI1, SENP2, HOXA5, RASSF2, BCORL1, KLF5, SNX10, CEACAM1, P2RY8, SIRT1, PIK3R3, ACTG1, FUBP1, TUSC3, NTHL1, CHD5, PCGF2, TFDP1, AKT2, S100A11, HOPX, BECN1, PER2, WNT5A, PTPRO, SEL1L, MAP4K1, NKX2-8, CHFR, TLE1, SESN3, FOXP3, GPS2, TCF21, POT1, CLIC4, LATS2, MITF, ARHGAP10, VGLL4, CDK4, PPARG, TBL1XR1, RBL2, SH3GL2, NOP53, INTS6, FOXL2, ATOH1, MSH6, NOTCH3, WT1, YAP1, SOX4, INPPL1, BTG3, PCDH8, HNF1A, SIK2, SASH1, KRT19, SUFU, CBFA2T3, MYCN, NUMB, RASSF10, GLIPR1, PAX5, RECQL5, STIM1, VWA5A, INPP5D, TMED3, TUSC2, SPINT2, TP53INP1, LARP7, SLC17A7, ALDH1A2, DAPK1, BBC3, PTRH2, KEAP1, CDX2, TOB1, EP400, TMEM176A, KLK6, IGFBP5, MAP4K4, ZIC1, SPRY2, RTEL1, GBP1, FOXK1, STAG1, FANCC, H1-3, FBXW7, GPR161, CCN3, SRCIN1, EPHA3, BRD7, SHPRH, DOK1, THY1, MT1G, ZNF668, SLC39A1, EPHB1, CNDP2, DIS3, NPM1, NBN, GRIN2A, MN1, HOXA9, GNMT, OPCML, CLDN1, IDH1, PTPN11, SUZ12, TCF3, BCL10, SIRT6, ZFP36, CNOT3, CADM1, BMPR1A, RBM38, SOX17, ELAPOR1, PTP4A3, ARID1B, GJA1, MOB3B, ANXA1, SATB2, MAP3K20, TNFAIP3, KSR1, TENT5C, HOXA10, PHOX2B, ZNF24, ABHD5, PCDH10, RAD21, MCC, CMTM4, PDX1, RPRM, CBFB, PRDM1, NKX6-3, DKK1, EED, CYLD, PROX1, NGB, IRX1, JADE1, KLF6, CD58, WWP1, NOD1, FLRT2, PHF6, PTPN1, DUSP4, SLX4, GRHL1, NHERF1, LTB, MXI1, SPRTN, IFNGR1, BRCA1, CMTM8, LARP4B, POLE, INHA, SIRT2, EGR1, ACSL6, ARID3A, RAD50, ADAMTS9, EMP3, ABRAXAS1, PMAIP1, NEFH, BTG1, BNIP3L, SOX1, HPGD, JARID2, AMER1, PLXNB1, STAT5A, PTK6, DPEP1, PTEN, PPP2R1A, IKZF3, MED12, CMTR2, TRAF5, FAS, NLK, RECK, DLK1, RPL22, DICER1, CASR, SUSD2, CNTNAP2, SMC3, SETD2, ESCO2, TRAF3, TP63, CLCA1, SETDB1, CFAP45, FAT1, IL24, BLM, EYA4, ZYX, IRF8, ST18, DPP4, ZEB1, CEBPA, GJB1, HLA-A, RBMS3, AMOT, SLFN11, DMD, ID2, SPDEF, FOCAD, JAK1, CUX1, DACT2, AHR, FAT4, ABI1, PTPRD, SPAAR, ADAMTS1, SOCS1, ING5, HMGB1, ANXA6, STK11, CDKN1C, CAPN6, ERCC3, ING4, TIPE2, AIM2, EHF, EPHB6, SSTR2, ARID2, BAP1, LZTS1, ZFHX3, AR, SYNPO2, XRCC2, MAP3K7, RECQL4, SMARCA1, RAD51, CCNC, SPOP, PLCE1, CXXC4, ANXA7, PIK3R2, TP53BP1, SPI1, PPP6C, DMBT1, CFTR, OSR1, SP140, RCC1, RASSF1, CAV1, LRIG1, EGFR, ZNRF3, SEPTIN7, ELAC2, FAM107A, METTL3, SETD7, PLK5, SP1, TRIM16, L3MBTL4, ASXL1, FANCD2, ATP6V1B2, ETV6, BCL2L11, BIN1, ARID4A, SLIT3, NDRG2, BCOR, NCOR1, MCAM, MTAP, FLCN, AJUBA, NR4A3, BLID, SDHB, MSH3, RSPO1, CCND2, S1PR2, KCTD11, RAD51C, TET3, ETS2, FOXF2, MAD2L2, EGLN1, BCL11B, TNFRSF14, LZTFL1, TOX3, HIF1A, RECQL, SOX15, PHLDA3, PAWR, TRIM15, PTCH1, ARID5B, ERCC4, LRP1B, AKT1, UNC5D, MAP3K1, AXIN1, FHIT, NOL7, FH, TRIM26, HIC1, LATS1, ESR1, ERP29, TRIM67, RERG, PAX4, EPHA7, TREM2, ZBTB20, CSMD1, MAPK8, ZMYND8, EPB41, E2F1, CTXND1, PRSS3, ARHGAP29, TGFBI, FBXO11, TMEM106A, NSD1, DUSP6, SEMA3B, EAF2, LGR6, PHC3, TWIST2, CD63, NOTCH2, SLIT2, ERCC5, TLE4, KDM5D, IKZF1, PTPRG, DAB2, SOX7, TFF2, NISCH, TET1, FOXL1, SAMHD1, LBH, JAM3, EZR, CBX7, PLA2R1, S100B, HDAC4, EP300, E2F2, RBM45, GTF2B, BNC2, CIITA, GPER1, SESN2, UNC5C, FOXD3, SDHD, DLEU7, ERCC2, LRIG3, CHD1, SERPINB3, DCC, TRIM33, ECRG4, CIC, ID4, TFPI2, RASAL1, TPM1, S100A2, SDHA, PTPN14, EMX2, ALOX15, GRIK2, KLF10, TGFBR2, POLD1, MAL, UBIAD1, TNS4, RBM5, DIRAS1, CEBPD, ELF3, WIF1, DAB2IP, TOP1, NDRG1, GNAS, TBX3, HCAR2, BRCA2, CCN4, FABP3, BHLHE41, NTSR1, RAD51B, SMARCA4, CRYBG1, CCN5, RARRES1, NGFR, ECT2L, ARRDC3, LRRC3B, MAX, CACNA2D3, TWSG1, CDH13, HINT1, FOXO1, MLH1, RBBP8, SOX10, PSCA, TACC2, ARID1A, IGF2R, HLA-C, PIK3R1, CELF2, LRP5, PCDH17, RPS6KA2, RASSF8, ITLN1, INPP4B, EFEMP1, MYOD1, PAX1, BEX2, RB1, LMX1A, SIRT4, DAXX, RHOBTB2, DNMT3B, RPS6KA6, MTSS1, CDH11, PTPN2, CTDSPL, CPEB1, SFRP1, PTPN6, GSTP1, BRINP1, PTPN13, FOXF1, EIF3E, SULF1, CDKN2C, ERBB2, SCARA5, KMT2A, CLDN6, TRIP13, APLNR, PDLIM4, EPB41L3, CDK11B, CDK5RAP3, SLC60A1, RAB25, TSC1, AXIN2, CDH4, LRRC4, RRAD, AHNAK, TBX5, LOX, PMS2, ID3, PHB1, FRK, CREBRF, STAG2, PATZ1, EPHA1, CRBN, ATF3, SMARCE1, RNF43, SDHAF2, CDK10, NF1, ATR, KLHL6, KMT2C, INHBA, VPS4A, CTR9, PTPRJ, SMAD4, YY1, ERBB4, TXNIP, MUTYH, FOXA1, CHEK1, MCPH1, SAMSN1, PML, EIF2AK2, ETAA1, DNM3, PARVG, ASXL2, GPNMB, EOMES, NKX3-1, FANCA, MGA, ZBTB7A, ERRFI1, KDM6A, SH2D1A, CHMP1A, PHLDA2, NDST4, GFAP, PRDM2, BEX1, LZTS2, EWSR1, RASA1, SLC67A1, FBP1, RIN1, SCARA3, SIRT3, GPBAR1, KISS1, CYGB, SOX2, CLCA2, BNIP3, STAT1, NF2, OLR1, TSC2, PTPA, VPS53, WNK2, USP9X, SERPINB5, KDM5C, CLDN7, UPK1A, TMEM127, PAQR3, STK4, IGFBP7, QKI, NEUROD2, ING3, NDRG4, GATA4, DIRAS3, ANGPTL4, ROBO1, DUSP22, GSN, MAPK7, UBE2QL1, GALR1, TES, TRIM3, RET, PLXNC1, KL, TRIM13, B2M, LHX6, GDF15, ZNF750, ERF, PBRM1, MT3, TRIM21, CBL, MST1, CST6, KMT2B, REST, HOXB13, PAX6, ZFP36L1, PDCD4, STEAP3, PLK4, ING1, PRUNE2, MUC4, CAMK2N1, POU6F2, ESRP1, ANKRD11, TGFBR1, ADGRB1, PLK1, ATM, BARD1, GNG7, EPHB2, CBX4, NOTCH1, BMAL1, CNTN4, TFAP2A, UCHL1, RAB37, TRIM35, SHQ1, RBM15, SMARCA2, SH2B3, ANGPTL2, TAT, FBXO31, DLEC1, KLF4, BRAF, TFCP2, GRHL3, SEMA3F, DNMT3A, DNAJB4, GPX7, SIN3A, TP53, TRPS1, NR1H4, MEN1, SCUBE2, SOD2, TSG101, KANK1, CDKN1A, GDF11, RPGRIP1L, SDHC, CCNQ, VHL, CCBE1, TIMP3, HNF4A, HTATIP2, CASZ1, SPARCL1, MUC2, RUNX1, KCNQ1, LMO7, PTGDR, ADIPOQ, PTPN12, RAD51D, SMAD3, SOX9, ITCH, GPX3, CDKN2A, PRDX1, CREBBP, TMEFF2, CAMTA1, PPARA, KDM3B, KLF2, CDK12, KMT2D, TET2, PALB2, L3MBTL1, ARHGAP35, MRE11, CDC73, SPRED1, BACH2, SOX6, TRIM29, PCDH9, KCTD12, GUCY2C, APC, SALL1, FOXP1, EPCAM, MSH2, RUNX2, EHD3, ASPN, UBE3A, PHLPP1, CLU, SESN1, CTCF, CADM3, FHL2, CCN1, ATF2, SFRP2, RBL1, ZMYND10, CACYBP, GPRC5A, RBM10, PTPRT, SETDB2, H1-5, CAPN1, HACE1, SMAD2, SMC1A, BRIP1, DNMT1, SOCS3, XPO4, BCL6B, CHEK2, HPSE2, PAEP, SSBP2, PTPRS, GPC5, SOX30, CCN6, TP73, PMS1, EZH2, HLA-B, DDX3X, MAP2K4, DPH1, RARA, GATA3, FOXO3, NTRK3, CDKN1B, SYK, SMARCB1, SPEN, AZGP1, ARID4B, TGIF1, CCN2, ZNF366, GKN1, TFF1, CDH1, RASAL2, RNF6, AIP, SLC8A2, NFIB, SALL2, PDCD5, LETM1, KLK10, TCF7L2, BLMH, DKK3, PARP1, IRF1, RUNX3, CDX1, NOTCH4, CASP8, GABARAP, ATRX, PRKN, GDF2, NR0B2, AJAP1, DLC1, RAB14, WWOX, MYO18B, PIGA, SLC5A8, DTX1, NFKBIA, GNG4, FYRD1, GRHL2, SMG1, SPARC, USP4, RYBP, ATXN2, IRF6, STAT3, PTPRB, CTBP1

Column: 41556_2022_913_MOESM29_ESM.xlsx-Ex_Fig_8e-Unnamed_6
Genes (7): ANKRD11, CD27, SLC25A5, CD6, CD4, CD2, CD1A

Column: 41556_2022_913_MOESM13_ESM.xlsx-Fig_6a-Fig_6a_Splicing_level_of_CTNNB1_3_SP_upon_knockdown_of_RBPs
Genes (227): TAF15, ILF2, RPS5, CPSF7, PRPF6, SNRNP200, HNRNPA1, PUM1, CKAP4, PES1, DDX55, BOP1, EWSR1, NPM1, SUB1, HNRNPD, KRR1, AGO1, RBM15, METAP2, PABPC4, FMR1, NAA15, RRP9, U2AF1, PKM, SF1, UBE2L3, RPS10, EIF3D, SUGP2, SMNDC1, AATF, FUBP3, RPS3A, TUFM, UTP18, RBM17, YBX3, EIF2S2, GRWD1, RPS19, GRSF1, MATR3, HNRNPA2B1, ZNF622, ZRANB2, NUSAP1, EIF4G2, QKI, HNRNPLL, RAVER1, DAZAP1, SAFB2, MTPAP, SF3B4, DDX19B, XRN2, LSM11, PSIP1, RACK1, SND1, NELFE, SERBP1, UPF1, HDGF, DDX5, AKAP8L, DDX47, KHSRP, HNRNPL, IGF2BP3, BCCIP, CSTF2T, ETF1, STAU1, PABPC1, FKBP4, SLTM, PPIG, EIF4G1, SFPQ, PCBP2, EIF4A3, DHX30, SRFBP1, UPF2, NIP7, RPLP0, RPS2, TRIM56, PHF6, EXOSC9, ZC3H8, RBM27, RBFOX2, DDX6, ACO1, SMN1, FTO, RBM25, HNRNPC, CIRBP, CPSF6, TARDBP, DDX21, RPL23A, AKAP1, SUCLG1, LIN28B, SRSF3, ATP5F1C, RBM22, EIF2S1, PCBP1, ILF3, RBM47, NOL12, CNOT7, GPKOW, UTP3, APOBEC3C, FXR1, CEBPZ, DDX27, SLBP, DDX28, GTF2F1, NUFIP2, PA2G4, PNPT1, RBM34, RCC2, DDX52, SRSF1, KIF1C, FASTKD2, ESF1, PRPF4, FIP1L1, GEMIN5, SF3A3, DDX59, DKC1, XRCC6, RTF1, CCAR1, SRP68, MSI2, RBM39, BUD13, G3BP2, CALR, HNRNPK, PPIL4, NUP35, MARK2, SSRP1, ABCF1, CELF1, BCLAF1, AUH, CSTF2, TRA2A, CCAR2, XRCC5, FAM120A, SRSF9, DDX24, SBDS, TIAL1, HNRNPM, NONO, MAGOH, PUF60, FASTKD1, LARP7, PARN, SART3, HNRNPAB, RECQL, EIF3G, EFTUD2, FUS, DDX1, IGF2BP1, AARS1, SRSF5, EEF2, RO60, G3BP1, NSUN2, DNAJC2, SUPT6H, XPO5, SNRNP70, HNRNPUL1, HNRNPU, PUS1, SF3B1, ASCC1, NKRF, IGF2BP2, HLTF, SSB, DNAJC21, HSPD1, SRSF7, PUM2, EIF4B, TFIP11, PRPF8, DDX3X, UCHL5, ADAR, AKAP8, KHDRBS1, NCBP2, STIP1, PTBP1, U2AF2, FASTKD4, TIA1, LARP4, HNRNPF, SUPV3L1, HNRNPA0
